Paper: PMC13403735
Source: Rummagene, which extracts columns of genes from supplementary tables. Genes are given as human symbols even where the study used another organism, and not in the table's order.

Column: ADVS-9999-e76864-s001.docx-0-Supporting_Information_Table_S1; ADVS-13-e76864-s002.docx-0-Supporting_Information_Table_S1
Genes (7): SERPINE1, TGFBI, TKTL1, HAS1, ZFP36, CCN5, PGF

Column: ADVS-9999-e76864-s001.docx-8-Supporting_Information_Table_S9; ADVS-13-e76864-s002.docx-8-Supporting_Information_Table_S9
Genes (11): SOD3, GPX4, GPX3, SOD2, PRDX5, GLRX2, CAT, PRDX2, PRDX1, GLRX, SLC23A2
